Paper: PMC4714863
Gene lists read by software from the paper's tables and supplementary files (Rummagene). Names were converted to human gene symbols, whatever the organism studied; row order is not kept.

Column: v1.xml-Table_2-Family
Genes (8): NLRP12, NLRP10, NLRC4, NLRP11, NLRP3, NLRP6, NLRP7, CIITA
